Paper: PMC11702196
Source: Rummagene, which extracts columns of genes from supplementary tables. Genes are given as human symbols even where the study used another organism, and not in the table's order.

Column: 12864_2024_11067_MOESM2_ESM.xlsx-Table_S8-Unnamed_1
Genes (145): CASP7 MMP9 STAT4 PPARGC1B HRAS NFE2L2 KRAS MAP3K7 CYCS MAPK10 IL6 SOD2 PTK2 SOS1 MSMO1 RAP1B PRKCI SRC SOS2 ATF6 DHCR7 IFNAR1 MAP3K1 NSDHL DDX3X EIF4E MAPK9 PPARGC1A TAB2 TP53 NFATC2 RPS6KB1 CREB3L4 DHCR24 CYP1A1 MTMR3 PKLR NFKBIA PDE3B LSS AKT3 RHOQ PDK1 IRS2 PRKAA1 TNFSF10 PRKACB TGFB2 CASP8 PLCB2 PIK3CA HSPA4 HSPA5 CXCL8 PRKCQ IL18 CHUK PPP1CB PLCB4 PHF10 STAT1 ROCK2 RB1 CREB5 SREBF1 RPS6KA6 EBP FAS VDAC3 EIF4E1B VLDLR CXCL3 ATF2 PPP3CA CD14 CALM2 GFPT1 RPS6KA3 PRKAR2B CBLB TBK1 PPP1R3C TLR6 PHKB PCK1 EIF2AK3 PTEN CXCL2 PTPN11 PPP3CB TNF BRAF HSP90B1 JAK2 EIF2S1 IL1B POU2F2 CYP27B1 SC5D IRAK4 TGFBR1 NOS3 RIGI LY96 HK2 AKT1 IKBKE TLR3 CASP3 OLR1 IFIH1 SORBS1 OGA JAK1 PIK3CB DDIT3 PPP1CA CYP51A1 CREB1 CCNE2 TANK CRK CYBB CCL5 SHC4 APAF1 MMP1 MAP3K5 SOCS4 TLR2 NRAS CD40 LBP ABCA1 RAPGEF1 PRKCA VAV1 MAPK8 RAP1A PTK2B STAT6 OGT HSPD1 PRKAA2 ERO1A

Column: 12864_2024_11067_MOESM2_ESM.xlsx-Table_S9-Table_S9_Correlation_network_graph_data; 12864_2024_11067_MOESM2_ESM.xlsx-Table_S9-Unnamed_1
Genes (134): TNFSF10 CBLB LBP PPP3CA CYP27B1 CALM2 PRKACB DHCR7 SOS2 PPP1R3C APAF1 EBP JAK2 CXCL3 CRK RPS6KB1 ERO1A CCL5 JAK1 NFE2L2 IRS2 HSPA4 PPARGC1A TP53 PLCB2 TGFB2 POU2F2 PDE3B NRAS MMP9 STAT4 HSPD1 CREB1 MAP3K5 TGFBR1 PPARGC1B OGA PHKB PKLR MAP3K1 CREB5 CYP1A1 LSS VAV1 RAP1A CYCS MMP1 CHUK PRKCA TANK AKT1 HK2 VLDLR HSP90B1 NFKBIA PPP3CB CXCL2 CASP3 MAP3K7 TLR6 DHCR24 CXCL8 CYP51A1 RAP1B CCNE2 RAPGEF1 CD40 BRAF SREBF1 PRKCQ MAPK8 SHC4 CASP8 CD14 EIF4E PRKAA2 CREB3L4 TNF IL6 PLCB4 NOS3 SOCS4 SC5D PPP1CB PRKCI SORBS1 PTPN11 SOD2 CYBB SOS1 HRAS EIF2S1 RHOQ ROCK2 FAS RPS6KA3 RPS6KA6 PRKAA1 ABCA1 DDIT3 IFIH1 IFNAR1 OLR1 RIGI IKBKE CASP7 PPP1CA TLR2 TBK1 TLR3 DDX3X IL18 ATF2 PIK3CA STAT1 AKT3 RB1 NSDHL IRAK4 KRAS MSMO1 OGT TAB2 LY96 GFPT1 ATF6 HSPA5 MAPK9 MAPK10 PIK3CB PRKAR2B PTEN IL1B EIF2AK3
